Paper: PMC4652950
Gene lists read by software from the paper's tables and supplementary files (Rummagene). Names were converted to human gene symbols, whatever the organism studied; row order is not kept.

Column: v1.xml-Table_1-G_Protein_Recepters
Genes (25): GPR45, GPR55, GPR119, LPAR5, LPAR4, GPR3, GPR65, GPR12, GPR4, GPR34, S1PR1, PTAFR, GPR35, LPAR1, GPR132, S1PR4, LPAR2, P2RY10, S1PR3, GPR6, LPAR3, S1PR2, GPR68, S1PR5, GPR87

Column: v1.xml-Table_1-Gene_Symbols_human
Genes (26): GPR6, GPR55, PTAFR, GPR35, LPAR2, GPR12, GPR4, GPR45, LPAR1, S1PR4, GPR34, S1PR1, GPR65, P2RY10, GPR3, S1PR5, GPR119, S1PR3, GPR132, LPAR4, S1PR2, LPAR3, GPR68, LPAR6, GPR87, LPAR5
